Gene lists read by software from the paper's tables and supplementary files (Rummagene). Names were converted to human gene symbols, whatever the organism studied; row order is not kept.

Genes (903): RYR3 MARK4 SACK1B PRPS2 RIMS4 PACS2 AKR1C3 PLCH2 HYDIN KMT2B GCNT7 DSCAML1 KCNJ5 GRIN2B NADK2 PLXNA3 BRSK1 IRX6 ZNF669 ESRRA IQCF3 AK2 PDE11A KIAA1614 TMEM229A PPM1G STON1 DECR1 SCN3A BICRA AAK1 HSPA4 THAP9 INTS4 TNN NODAL SYCP2 SPECC1 LGR4 ATAD2 PSG1 KCNH1 SPEF1 HOOK2 RTL3 CUL4B DISP3 MYT1L UBA1 ADGRB1 C16orf90 PDCD6 OIT3 OR2T34 OR56A3 ABCC11 ELAVL1 WASHC2C NOD2 AGO3 RRBP1 SYNPR UNC80 PLXNB3 MED1 DSEL CES1 PRB4 GNAS NPR2 NOS1 GSS ZNF687 MROH2B HPS6 DDX56 ATAD2B TIAM1 NAV3 GIMAP5 RASA3 HAS2 ADAM21 PPM1D OR8B3 BMPER DNAJC21 PABPC3 LRP2 TXNL4A TG OR5I1 ZNF507 ST8SIA3 ERICH3 DDIAS HSPG2 USP20 TTLL12 PADI3 IFNA2 RNF123 CNPPD1 KCNS2 MAP1A IGLL1 ROBO1 CCKAR OMG DNAH1 COL4A1 EIF4G2 PHF2 ADCY8 MPPED2 OR1L3 ACSM2B CDAN1 IFNE SCN10A MUC3A ARHGEF10L PPP1R1A COL7A1 ADAMTS12 PSD2 PTPRU MUC12 PPFIA2 RAVER1 CAPN1 MAX CRTC3 NOP53 STK11 TTC6 GABRG1 CCN2 WWC1 MRPS18C TRPM8 BICDL1 TRPS1 ZP3 ATP10D ASB4 KIAA1549L FAM107A MYH9 PSMD11 TMEM215 NPY5R MARK1 AGFG1 RNF148 TRIM58 ASB10 KIF5A RPS19 ANKUB1 MLLT10 OR14C36 ANO8 ARMC3 AGTR1 ARGFX CCNB3 TMEM132B GPR155 ASXL3 ZFAND6 CDK5RAP2 SLCO3A1 GPKOW EED NMB ZBTB46 COL6A6 PPARGC1B CSPP1 OR10Q1 STAT3 NTN3 AEBP1 TSPAN10 LRRC9 KIR2DL3 CLVS2 POLA1 MACF1 MYO15A SPATA16 SLC26A3 OTUD6A GFI1 OR2T6 MFAP3L GRM8 GARIN5B ZNF33B ZNF711 PROX1 NTRK1 PPP1R21 GARIN3 PCMTD1 FLAD1 CD22 HECTD4 OR2T4 ZNF536 OR8J3 RAD21 PKHD1L1 PARP14 GPRIN2 ZHX3 PLXNA2 OR2T10 NYX ALK PTGER2 RYR1 PTPRD PROS1 KIF15 EPS8L3 PRR27 EGFLAM ZNF394 ARHGEF28 KMT2C LRRC4C CSMD3 NLRP14 ADAMTS4 KCNQ3 SEMA6A RIMS2 OR5B17 EFR3B CYP2C8 LRRC7 CDH4 ESPL1 TRPM6 SLC8B1 TNFRSF18 SLC34A3 LRRC69 SLC12A5 CD6 BRINP3 TPCN1 PDZRN3 CDC14A ERVV-2 SLC27A6 PCLO MAP1LC3B2 CES5A CCDC112 AURKC AHNAK OR9G4 MAN1C1 RARRES2 LOXHD1 LPIN2 TTK ADGRF1 POM121L12 HECW1 NLRP13 CBR1 DAW1 GOLGA3 FAM120A KCNU1 DUOXA2 PREX1 CCN5 SLIT3 FTSJ1 BRK1 SMARCA2 COL4A4 GET3 GLP2R RUNDC3B VCAN TNFRSF10C TEKT4 CRMP1 RNF103 ITGA1 CTTNBP2 CCR7 CD200R1L MATCAP1 SCGB2A1 PSMD4 DCD NCAM2 COL22A1 DCANP1 ZNF488 BSN VWA5B1 CDH1 ELAVL2 EDEM1 OR51T1 NGEF RGSL1 DNAAF11 KIF3B VASP LAMB3 ALPK1 GCSH ERVV-1 CHD1 CTSC MYH7B OR8I2 KPNB1 ANK1 NMI PI4KA PGBD3 LAMP5 DEFB112 MUC2 U2SURP NAA11 ACP7 TARS1 HOXA10 KRT20 RHBDF1 TSPAN19 CPA4 PRUNE2 OR52E8 ZFP91 CENPF NPAP1 TFIP11 FCGBP NAIP SRP72 ADAMTSL2 DNAJC6 LTBP1 THSD7B C7orf25 PRR16 SKIC3 TARBP1 RBFOX1 TRMT9B KRT4 MAPK3 DCSTAMP POU4F3 LBP NSD1 ADAM10 RELN CDH23 AFF2 ZNF681 SLC6A2 G3BP1 MON2 GPX6 MRC1 AGAP2 HAUS6 EDIL3 HESX1 SRGAP3 ADGRL2 HLX ZMAT3 MAD2L1BP CLCA1 OR6Q1 SPTA1 BRSK2 LAMC1 DPP10 FOXF2 LAMA3 GNA12 CACNA1S PCDHGB4 MED12 CDH26 ZNF835 OR1E1 FN1 AKR1B10 CTSW TTF2 CABLES2 NUDT4 GALNT2 KRTAP15-1 FAT3 SIPA1L2 ZNF385C KHK AGL ATG7 ARHGAP25 VWA3B TTLL8 SPARC L1CAM ZNF726 CCNI C1orf122 RTKN2 ILDR2 EIF3A HDAC9 OR10K2 CREBBP ZNF114 OTOGL NDRG1 GLI3 IL10 LCE3E PCDH8 PCDHA3 OR4M2 KPNA3 PPM1E OR6K3 TTN OR2M4 FLNC VPS13C EXT2 SPTB C1orf141 PRP4K RPL19 NOTCH1 GTF3C1 STK4 COMMD3 LMX1A WSCD2 CAMSAP3 HAVCR1 ITGAL CACNA1B OR52I2 GALNT9 EFCAB14 DNMBP SPATA31F1 TTC13 KRT75 TCERG1L CDK18 CACHD1 PRR23A ACTR3 TALDO1 TBCK WDR70 ZNF454 SECISBP2L REPIN1 DOK6 PANX2 IGFN1 BEST2 OBSL1 SAMD5 STX4 F13A1 ZFHX2 CFHR2 SLC14A2 FLG DSG1 C12orf42 ZNF566 EPHA10 DAB2 NPAS3 POLN UNC79 MCF2L SP6 SWT1 MKI67 ZNF25 CBLN2 OR5M9 NYAP1 REXO1 ANKRD31 MPND SLC44A1 GLT6D1 ABCA13 ZWINT SDK2 DNAJB8 ATP11B ARHGEF26 CWF19L2 DUXA B3GALNT2 ZNF518B DLG3 TMC2 PLB1 WDR7 PIK3C2B TRANK1 MPP3 UBAP2L MAP1S SOHLH1 DGAT2L6 CHRNA4 ECPAS LATS2 SLC5A1 PTPN3 KMT2E TAS2R30 FAM194C MICAL2 OLFM3 APOBEC3G EVX1 ARSI USH2A SUGCT BTN1A1 COL12A1 PRKCG SAMD9 LRRC66 EPB41L2 CREBRF OR2AG1 MYOC PPDPFL WASF2 ARHGEF40 DNAAF19 MYO18A ZSCAN20 ACAD11 NLGN2 XKR7 PDGFRB C1QTNF1 CTU1 KPRP PLEKHG5 AXDND1 NAV1 CPEB2 OR4K13 TOGARAM2 MED13L GDPD1 TNFRSF11A SERPINA11 GRIK5 IRAG2 TM7SF2 PAOX KCNV1 CD72 NR1H2 MEIS1 CLTCL1 KLHL1 ARC LRRC53 RPP30 RALGAPA2 MMP14 CHD7 ZNF878 CTNNB1 RNF20 SETBP1 TRIM63 FBN2 CFAP251 TSHZ3 VPS13B CACNA1G TMEM200A CCDC144A DTX3L BOC PCDHGB1 REG3A LHX2 OGDHL SLC9A1 WNT3A RRP1B DHX8 FADS2 PDCD1 ADM2 CEP192 STX18 ALPK2 ZMIZ2 FIBCD1 KIAA1210 KCNK5 TIMD4 AKAP3 OR10R2 EXTL1 PLAG1 TICAM1 ITLN1 PLPPR4 EP300 CD70 AP2A2 CIZ1 AKNAD1 CRB1 MAP3K21 IPO4 RRAGD PDPR CTNNA3 PDE4B SPATA31D1 SEMA3E TRAK1 DNAI1 GAPVD1 DMD HMGXB3 PCDHGA11 DAPK3 ETNK1 GYS2 TMEM240 B3GALNT1 CPS1 FZD1 CDH6 LYNX1 GRM4 CD244 PTPN22 AFG2B NR1I3 ZNF16 MAN2B1 MUC16 CFAP65 AMER1 ST8SIA5 PDE4A PRKACB TKTL2 DDX17 SLC12A8 DENND5B DCAF7 PPARGC1A OTOG LCE1F CAD KLK12 UNCX OR8B2 MAF1 UNC5D SCD5 DMAC2 MYH7 GRM1 RHPN1 MVP GUCY2F EPHA6 DST CFAP184 RYR2 FOXF1 BRF1 SERPINB11 SLC22A8 NSUN6 SCN2A FLT4 INO80 SH2D4B PGLYRP2 BMP2 OBSCN BRINP2 TXNRD3 SLC8A3 ST6GAL2 HEPACAM MAP6 ZFPM2 NECAB3 ZP4 PTPRB ITGA8 ARHGAP24 DIP2C PZP SEMA4C ZFHX4 TMC1 POLR2A SP100 GPBAR1 TMEM151B AMN1 FEZF2 PKHD1 ADARB2 MYH10 SLC7A14 HELT ACSM2A MTOR PLEKHM2 ZNF846 AHNAK2 CUZD1 BAAT COG3 TRHDE CPSF3 CCNP OR8H3 CLCN1 PHKA2 SREK1IP1 UCK2 RPGRIP1L C19orf81 ELP2 NBEA TNS4 GYS1 LPXN C10orf71 PEX16 TBC1D8B PLEKHA6 ADAM22 ASAP2 CFAP46 LRRN3 NLRP3 APC ABCA12 RPS6KL1 FAT4 ARAP3 PIP5K1C PAH NES TAS2R1 ZNF627 HIVEP3 SPTLC2 SERINC5 IARS2 GOLPH3 CLCNKB FREM3 YIF1A LARP1 TNKS2 FAM81B MPP4 ACOT12 PTPRT HELZ2 ANKRD17 LRIT2 SACK1A ZNF560 LONP1 ASB3 CBX4 PAX5 CCT8L2 CACNA1A DNAH10 LRP1B CNTN4 DNAH3 CIMAP1B BBS9 FMNL3 WT1 ZNF221 RGS3 ITIH5 PDZRN4 FKBP9 ZNF578 MSH4 ISM2 TBX5 TTLL3 USP24 DISC1 MUC6 CBLL1 UROC1 DGKA ACP4 DPY19L4 RHCG IGSF11 ZNF418 ZNF300 CYP2C19 ZNF358 PCDH15 CALR SIAH3 UNC13C COL6A5 FOXL2 WDR87 SHPK FIP1L1 RRP12 CMKLR1 ALOXE3 SCN1B TNS3 KIF13A ARB2A TMEM79 PAPPA2 UBE2O OR1N2 CTBP2 CHRM3 XIRP2 MBD5 C1orf52 FASN KALRN GPATCH2L TBC1D31 CDCA7 KIAA0753 ADAM18 DNAH8 PSMC2 ZNF618 TREML2 DHX34 PDLIM5 UNC13A BCAM MMP9 LTC4S C6 MXRA5 BCL11B PRPF4 CTNND2 BTF3L4 FNDC9 OR2T2 SETD3 ELF1 STXBP5L ENPEP PNCK HDHD5 CNTNAP5 DGKD OR13F1 SEMA5B CTDSP1
Column: NIHMS1523294-supplement-6.xlsx-RA000-GENE
Caption: in protein abundance (Figures S6D and S6E) and clear differences in CNAs (Figure 6A; **Table S7**)

Genes (300): HDHD5 CTNNA3 ZMAT3 AKAP6 LMX1A CACNA1G PPP1R1A GARIN5B GRM8 SLC9A1 BMPER ADAMTS12 FIBCD1 EXT2 TTC6 SAMD9 TUFT1 CBLN2 CREBBP SCN10A MATCAP1 PSG1 LBP IQCF3 TAS2R46 THSD7B ZNF25 TMEM132B ACP4 DMAC2 PRKACB WNT3A VPS13B NAV1 DCANP1 IRX6 DDIAS NYX GAPVD1 ABCC1 HSPG2 ABCC11 CTSW CABLES2 DGAT2L6 COL7A1 TREML2 FLAD1 TSC2 BRSK2 CDH1 ADM2 OR10R2 TRHDE SLC22A8 CFAP46 SACK1B RIMS4 PPARGC1B SEMA6A BMP2 ZHX3 NLRP14 OBSCN CTNNB1 PRKCG ARHGEF40 SPTA1 CHRNA4 DGKA CCT8L2 MON2 TMEM200A TCERG1L WASHC2C FIP1L1 CYP2C19 NPY5R ACOT12 ZNF726 OR13F1 KRTAP5-5 MYO18A INTS4 PDLIM5 AKR1B10 DHX34 GRIK5 CCNP RRBP1 MUC16 PCDHGA11 RIMS2 TSPAN10 VWA3B AKAP3 ZNF835 TEKT4 CHD1 SMTN MPP4 RBFOX1 PREX1 RTKN2 ST8SIA5 MKI67 XKR7 KMT2C MUC12 TSHZ3 TBC1D31 ROBO1 CPA4 ZNF358 SLCO3A1 PKHD1 ZNF695 KRTAP1-1 CACNA1S RPGRIP1L CHRM3 OR1N2 CDC14A EDEM1 COL4A4 AFG2B CAPN1 DTX3L VWA5B1 NTRK1 TMC2 LAMB3 PGBD3 IRAG2 ARHGAP25 RRP1B LCE1F PCDHA3 NES CDH26 FTSJ1 SPECC1 CPSF3 KCNH1 PNCK TBX5 MTOR ZNF560 CDCA7 ALPK2 GRM4 LTC4S MVP OR8B2 HPS6 DISP3 MYT1L TTLL8 SERPINB11 TNFRSF18 OR51T1 PPDPFL HOOK2 FAM107A C1QTNF1 MXRA5 HCN1 ACSM2B MYH9 GRIN2B ACTR3 PPFIA2 CDAN1 ZNF418 CD22 OR2AG1 SKIC3 MCF2L FADS2 UNCX SLC14A2 NLRP3 KRT75 COL6A5 CCN5 DSEL TEKT5 RUNDC3B ZFHX2 STAT3 FOXO4 C10orf71 ZNF618 TRIP6 BSN GFI1 OGDHL SEMA4C UNC13A ADAMTSL2 ZNF16 NYAP1 LPIN2 AGFG1 GIMAP5 GPX6 PPM1G PPARGC1A UROC1 OR2T8 TM7SF2 DUOXA2 RHBDF1 GUCY2F LCE3E SIPA1L2 MYH10 SPTLC2 KRT4 KIF3B TAS2R30 OR8I2 FOXF1 LRRN3 PROS1 GARIN3 PARP14 F13A1 OR5I1 LRP1B C6 LRRC53 LOXHD1 RARRES2 SPATA16 COG3 EPHA6 ARHGEF26 SACK1A MBP ARMC3 SOHLH1 VCAN SHPK OR2T10 APOBEC3G BICDL1 TKTL2 OR2T6 C1orf52 CUL9 SETBP1 C12orf42 L1CAM PHKA2 POM121L12 PTPRB SWT1 OR6K3 AFF2 CDH4 ACSM2A MAX MMP9 CCNB3 CRB1 APC ARB2A TTN FBN2 ELAVL1 CD200R1L GATD1 PTPRT NCAM2 OR8J3 AGL OR4C5 LAMP5 DOK6 OMG CDC27 ADGRL2 CRMP1 UBR1 NPR2 COMMD3 IGFN1 SMG1 EFR3B NAA11 TNKS2 ZNF285 SMC4 TBX3 ZFAND6 DNAH10 NPAP1 CTTNBP2 MUC2
Column: NIHMS1523294-supplement-6.xlsx-RA000_P-GENE
Caption: in protein abundance (Figures S6D and S6E) and clear differences in CNAs (Figure 6A; **Table S7**)

Genes (1085): NPM1 NSMCE1 PLXNB2 RGL3 EDNRB ITGA6 DCTN2 C11orf71 TRO CHRNA1 TEX14 VWA8 MELTF MMP14 STOM COG7 DPP10 SYT4 CUX1 CASKIN1 ASPM LARP7 WDR70 LRP1B PHF10 NAALADL1 DEDD FUZ TDRD6 DIP2A PAK1IP1 ZNF713 AHNAK2 SMOC2 ANAPC2 SF3B4 ABCC5 PCMTD1 ZZEF1 MAEL MAP3K5 OSBPL3 BPTF SYT12 TLL2 SPTB CRB1 USO1 TRAM1L1 RNF6 KDM8 PCDH11X ANKRD18A SLC25A1 KIF22 INTS2 CILP2 ZNF277 ARHGAP30 NUDC TSPAN18 TMC3 SEPTIN4 TGFBRAP1 SLAIN1 GNAS DNTT OR6B2 ADAMTS19 DCAF4L2 ARHGAP29 ZNF880 SAMD3 AGBL3 OR6B3 SELENON NUTM1 OR4N2 SPANXN3 TSGA13 LRP2 RASAL1 QRFP SLFN13 DDX46 WDR62 IKBIP PLBD1 ADGRD2 CSDE1 CACNA1C TECTB SIPA1L1 MBP RICTOR ZNF791 SLC2A6 SACK1H NACAD ADAM11 SLC8A2 LGSN SPMAP1 KRT8 PTGIR MTRF1L MICAL1 PEG3 SLC44A5 DSE STRN4 CCN2 SHANK2 RASAL2 HCK NOVA2 BRINP3 PPP1R9A POLR1B LYST CASS4 HECW1 CACNA1A TEX44 LRRC10B ST6GALNAC4 APCS CDC37L1 GDF10 DOK1 NUP58 RTN4RL1 DDX3X EIF4G2 RELN TRPC4AP PATL1 NTRK1 COL21A1 LRRC43 MOS SLC37A1 PADI1 SMC4 EDEM1 ZNF853 ZNF816 BROX EVC IYD GLI3 ANKRD44 PALS1 PTPRC AP3S1 ENAH RNF149 KTN1 PCNX2 CHURC1-FNTB BACH1 CPA3 TSLIG3A USP20 RCSD1 PTPN22 ELMOD1 ZNF786 TAAR8 TAS2R60 POLE ASPN AFAP1 SYNE2 SEMA5A ETV1 TCHHL1 ZNF420 PRUNE2 BUB1B CDC27 PPP2R5A TTC24 PHACTR2 NIBAN1 PGLYRP2 POC5 PGRMC2 CPA5 ARNT CCDC39 DCST2 SERINC3 VPS13B WDR33 PRDM6 SUOX MT1X SACS PHF14 ALG12 APRT TRPM2 TRPA1 CST4 PARP10 C9orf153 ZCWPW2 FAM219A FANCD2 LRFN4 THOC3 ZNF394 ADAR KEAP1 NCOR1 GCA ATM SLC17A2 KIF23 PLPPR4 PRICKLE2 SEMA3C PHOSPHO1 LRP1 SKA2 FAN1 FER1L6 PI4KA PTPRD PREX2 TMCO4 HCN1 FMN2 SPMIP2 RPL19 TENM3 SIAE ALX4 MUC13 OIT3 CLPP CD1A ZBED11 TMEM127 FYB1 GMEB2 RCOR1 ZNF423 RALGAPA1 SLC30A8 ACTN2 CCDC137 OR1Q1 ZNF831 ABHD18 MYO7B SLPI NYAP2 ARMCX2 SBF1 SPMIP4 EXOSC10 RAD52 MDGA2 PNKD CFTR MS4A6A PTTG1IP G6PC3 SRD5A1 DLG1 SCAF11 NEB CABS1 CNOT3 DEUP1 PLXNB3 MUC6 RENBP CCL8 PSKH2 GGT1 UBXN4 CRYBG2 TMEM229A TUBD1 NRG3 RPA4 UBE2M IL18RAP USH2A CHD1L MRPL19 ZNF638 HS2ST1 COL6A1 MUSK POPDC2 DCTN4 CHST12 SERPINB12 PKN3 B4GALT6 FAM120C PROS1 FER RASAL3 AMFR OR5AS1 RETREG2 CD1B ZNF536 E2F8 DMKN MROH7 PDE7B LY75 OR2L5 CERCAM DCAF13 PRPF38A GRB14 ZIK1 IQSEC3 ARHGAP5 MYO10 COX8C SETD2 OSR2 ZNF850 IRAG2 DICER1 NOP56 MLH3 ACHE MUC3A SNRNP200 TINAG PRKCB SLC25A18 RAVER1 LGI4 MEX3A GCOM1 DNAH17 FCRL5 SLC30A10 ZNF648 BRIP1 ASIC5 PSD4 ZBED8 RIOK1 AASDH SCAI ZNF233 TSC2 RIF1 ERN2 ADCYAP1 ESPNL RUFY1 IL17RA TMSB15B ANKRD30A GNA12 INTS1 ADAM21 ADGRL2 PCDH20 RIMBP2 AOC2 ITPKB SIGLEC1 LRRC9 BPIFB4 SULT6B1 NLGN1 FRMD4A AMN TIRAP AKAP6 ANK2 XPO6 GTF3C1 LIPH RADIL MGAM PCDH15 AUTS2 OGFOD1 FBN2 LDLR NDUFB5 KERA CMKLR2 PPID KARS1 KLHDC7A MTO1 TANC2 SERPINA3 OTOGL MAPT PPP1R3A RRBP1 ADCY1 HOXC13 PML ZSCAN5A POU3F3 ITGAX PCDHGA3 CARD8 DLG2 STIL SELENBP1 MTMR8 TAT POR IQSEC1 GALNT11 VRTN RPLP0 RAB3GAP2 ADAMTS14 PCSK1N GOLGB1 DDX6 PRKD1 CHD3 SLC12A8 TRPC6 RFX4 UXS1 RASD2 ITPR1 OR51M1 SARDH KNDC1 SH3PXD2B SLC37A3 FAM151B OR10G3 FNIP2 OR2T34 TDRD9 KCNQ5 MTMR7 STK11IP COL4A3 KDM4E COA7 DDI1 NFIC ANGPTL3 ARL6IP6 POU2F1 ITGAD BCL11A RIMS2 ZNF429 ZCWPW1 EPHA10 ORC3 CES3 GPR63 SMC5 OR5B2 FAM110B ARHGAP23 ZNF837 LSP1 CEP97 OR2A2 ZFAND2A ASB15 DYSF DNAH10 LCOR LRRC66 TP53INP1 NAA25 LRPAP1 GPN3 KRTAP10-4 TRANK1 COL5A1 PAPOLG IFT22 AFF2 DNAH5 IARS1 ZFP36L2 CDC42BPG COBLL1 INSRR TMEM139 SLIT2 PHF3 SLC16A3 OBSCN H2BW1 MYLK NBAS TUBGCP3 ARMC5 ARHGAP40 UAP1 H3-4 RHOBTB3 OR10A7 BCL11B ANKRD26 RAD54L PLEKHH2 FGFR3 SNX25 PRKCQ CFAP157 RASSF5 AKAP13 ZFP36L1 CCM2 TRIM33 CCDC40 CASP5 LUM TDRKH EPHA3 KIF2B MTA1 MAPK15 ESR2 ZNF804B ABCA8 MIB1 PRKD3 CYP3A7 CR1 NEMP2 BSDC1 HOXB1 NSMCE4A ZC3H14 VWDE PSIP1 RPA3 ZCCHC24 DNAH9 AGAP1 IPO11 UBE2H BTBD17 NPFFR2 POLR3E PARP6 HMGCS2 ZEB2 LHX8 JMJD1C ATRX NACA CC2D2A DDB2 SLC45A2 ERBB4 CCDC141 ZNF596 NOTCH2 RIC3 HHAT DNAH8 HOXA3 DSCAML1 LENG1 ELAPOR1 REPIN1 RELL2 ZFHX3 SHCBP1L DHX35 NFATC2 SEMA3D CENPT TCF4 KLB GAL3ST3 NME1 HMGB4 PRG4 NOM1 EBLN2 KMT2C ARL13A NBEAL2 AOPEP MATN2 DNAH11 IZUMO1R MAN2B2 FKBP8 SRRM4 SYT2 ADAD2 POLL ADM5 BAHCC1 AKAP9 C2CD2L FRMD3 RYR2 RTL4 FAT1 ST3GAL1 RORA KCNT1 ANK3 SLC38A4 GATM A2ML1 TYMS ASTN1 PLCH2 XRN1 PSMD14 SYT6 ABCA6 SREBF2 MRPL35 PELI1 TRDN ZFAND6 PPP1R14B SYCP2 PSTK SUN5 DYNLL1 CFAP61 PLEKHH1 GSPT2 SLC46A2 NCOA7 STXBP1 DISP3 GJC2 ELANE POLR1D CRISPLD1 MUC12 KLHDC10 DOCK11 PGAM2 HSPA14 IPO4 PAIP1 TENT4B ZNF469 FNBP4 ASCC3 TANGO6 KLHL4 GRB7 HOXB3 MED13 SLC30A7 CHST5 CCDC78 CARD10 ZFHX4 ATR R3HDM2 PLEC WDR59 GHR PPM1L ABCB5 TMC1 OR6K3 USP4 TMEM14B ABCB4 SLC5A4 BICRA PDZD2 AHNAK MYO1D ARID1A TSSK3 FMO5 OR2B6 UGT3A2 TTN SIRPD ZFY OR2M4 STIP1 CCDC178 THEM6 ENTREP3 INO80E NID1 CACNG1 PLIN4 TEX47 WBP4 RASGRP2 PLCG1 OPHN1 PUS7 ZNF518B TTC23L ATP5F1B TRAPPC3 PDIA6 OTUD4 PNKP NXPH1 ERBB3 MAP2 PHF19 MYH7B TCTN2 ZNF335 LIFR FBXL7 ZFYVE26 RYR1 CYP1B1 IWS1 HMCN1 STMN3 SOHLH1 FNDC1 PPP2R1B ZNF654 XRCC3 OR4K1 PPP4R3A SMYD2 COLEC12 ANKRD60 PTPRQ DACH2 CDHR3 PRX BORCS8 AP4M1 MAPK11 SPHKAP PDK4 OR5AK2 FPGS RBCK1 CCDC170 STON1 DCDC1 ZDBF2 PAPSS2 ANAPC4 FOXJ3 PDZRN3 HTR7 ZNF529 PUS7L CEP164 TRPM5 COL11A1 CEP170B MS4A4A NOL8 SLC6A17 PTPN14 VIT TCERG1L ACSM2A MEGF6 ITPR3 IQGAP1 OR51I2 SYNRG OVCH1 CCIN SI SNAP47 KCNQ2 PEAK1 PCDH10 ENTPD3 FGFR2 RPS11 ZWILCH PLEKHM3 TMPRSS11D PPP1R26 PNLDC1 EIF2B4 ELN SPHK2 KLF5 FGL2 FAT2 PPP6R1 DNAH2 CTTN FCGBP CELA2A APP FBXL18 CLEC14A OR2L13 HYDIN ARHGEF38 RSAD1 HSPBP1 PCLO MYH4 CROT SAR1B DMXL1 SULT4A1 SP3 ZNF610 SH2B2 SLC22A4 SPDEF PABPC3 ARID3C TMEM121B CUX2 SPTY2D1 SACK1B ZNF222 HUNK RPL15 FUT9 CNTN1 PHACTR4 SOX1 ELK3 HEPH SCN5A MAN1A2 RNFT2 GRK2 H4C13 HRNR FANCF TMEM63C GALNT16 CRTC1 DSG4 ZC3H13 MLLT10 SPPL2A BCKDHA ZNFX1 PTPRT DBNL DCHS2 MROH2B THSD7A ELP1 NANOG ADAMTS18 PDIA4 GALNT7 GPHN NCOA3 CD163 ZNF512 PLRG1 POLR3B FNIP1 RBP2 SNX13 CTNNA3 CYLC2 CD37 ACSM1 ADGRE3 MYBPC1 SOX13 ETFB MICAL2 CADPS TBC1D8B WDHD1 SIPA1L2 RGS7BP TBCB PIAS3 EXPH5 DIP2C ZNF814 RPL7A NAAA EMILIN2 HNF4A MRC2 KCTD11 UNC13A EMX2 MAGI2 SLC5A5 CADPS2 SLC27A3 CSMD1 CSMD3 TUBB1 ADCY8 AGBL2 CDH12 MTOR FMR1 LIPI LYPD3 SYNCRIP NIPBL MS4A14 LSM14B AZI2 OR51F2 DRD4 KNTC1 MRGPRX1 SNX17 PPFIA2 OR6N1 TEFM TNRC6A DMRTA2 ZNF91 RPAP2 KIAA1549 XIRP2 ZNF85 HSF4 NTNG2 ZSWIM1 SASH1 IL7R SPATA31H1 ZAN HSPG2 MYH13 ARIH1 HIPK1 MED12L CNTLN SERPINA12 TET2 CFAP251 TP53 CKAP2L BMAL1 C1QB CRX TSHR NRG2 LRRFIP2 OTOP2 NUP62 PHACTR3 TXNDC11 BTBD8 PHIP IBA57 ZNF556 ADRA2A ANO5 PCDHA12 SYT5 SLC39A12 CTCFL EFNB2 MMP10 KCNK9 NOA1 BTN1A1 NMT1 LEFTY1 EGFLAM ORC5 ILDR2 NKAIN2 CHP1 CUL7 KCNJ2 CATSPER2 ZNF559 TRAF7 APOA4 TMEM178A SAMHD1 CFAP46 MAGEA1 TMEM31 BRI3BP TGFB2 TRPM4 NLRP13 SLC16A8 ASPHD2 EGFR APOB ANKHD1 NKRF BTBD10 LRTM3 ZNF354B INTS14 DST ZDHHC8 ADGB ATP6V1A SDCCAG8 MECR ANO7 PCK2 MS4A15 LRRC38 KIAA1671 SATB2 DNAH12 WNK2 CPAMD8 HIBCH SHANK3 TENT5D ANKRD36 SSMEM1 PGBDF MYBPC2 BTN3A2 NPRL2 OR56A3 FEZF1 ELOVL5 JAM2 NPL SLK SDK1 SLC4A2 ARPC1B MUC2 CA9 RBM12 ALPK2 TYMP TMC4 ALLC AQP7 DGKH PPARGC1A OR9G4 ZNF438 FOXRED2 COL3A1 PUF60 SCML1 ASAP1 MGRN1 C5orf34 TAF1 NLRP4 LTBP4 MMP21 FBXO46 RPS19BP1 LRRC36 SLC7A13 SH3D19 ADAM23 TSHZ3 IFT38 HPS6 BRD8 CCDC88B CPAP ADRB1 KCTD14 CEP192 MANEA
Column: NIHMS1523294-supplement-6.xlsx-RA003-GENE
Caption: in protein abundance (Figures S6D and S6E) and clear differences in CNAs (Figure 6A; **Table S7**)

Genes (174): MSTN KRT25 ANAPC5 TP53 MAST1 KRT71 CBFB KIF26B ANO6 HAX1 SLCO4C1 PDPN PDZD8 SEC16A TOR4A ZNF566 PHF20L1 CDH9 FKBP8 GAB2 KIF5C KCNH8 CELF5 DNAJC13 ZBTB26 PRKDC CATSPER1 HERC3 CNOT6 CFAP47 RCN2 ZNF616 ITPK1 PRPF39 UCHL5 CCDC136 ARCN1 ZSCAN12 MC4R GABRB1 ETNK2 HERPUD2 TMEM235 SETD2 BCCIP PRAMEF12 ABCA13 ASAP2 RBM27 KRTAP1-1 DNAH17 AFF2 ATG5 IQSEC3 FRS2 STAMBPL1 ATPAF1 PHOSPHO1 MTOR GIT2 KCNH3 ARRB2 TMEM250 SGIP1 COL4A3 ZFYVE26 MALRD1 BRD10 GTPBP4 ELP1 MMP21 ENO4 CEP350 KDM4E RMI1 EEF2 NOBOX USP40 ZCCHC8 SLC22A25 PRKAG2 MYH13 SELENBP1 PBX3 PRAG1 ZNF638 NPC1 PKD2 SLC26A7 RASA2 ENAH CCDC33 PKNOX1 FANCM PAX6 SRPK1 GPR45 RTL1 SCN10A DICER1 SMCHD1 PISD COG4 EMILIN1 MUC6 SETX SLC35D4 FOCAD FAT3 GLCE ARHGEF1 PHC3 EGFR ARFGEF1 CTNND2 TNN KDM7A BLOC1S4 ZNF248 RAB33B TBC1D21 NR2F1 GALNTL6 GRHL2 MED25 KCNJ1 HPCA ZNF610 CCND3 CHRNB4 FAM169A PDE1C VPS50 TUBB4A NCKAP5L PCDHGA11 NFE2L3 GPHN PTPRS CGRRF1 WNK2 DAAM2 SLC10A2 YLPM1 MYOM3 BLTP3B OTOF KCNK5 USP9X EIF2B4 PSPH HAUS3 SNX8 DHX33 PPP2R5A HIKESHI DLG5 RPF1 PRPF38A PWP1 TBX10 CST4 TMEM198 STARD9 MBP ZNF234 PTP4A2 ANGEL2 ATP12A USH2A MAPK4 LRP2 CDC40 NECAB2
Column: NIHMS1523294-supplement-6.xlsx-RA003_P-GENE
Caption: in protein abundance (Figures S6D and S6E) and clear differences in CNAs (Figure 6A; **Table S7**)

Genes (627): MYRFL HOXB1 STARD8 WDFY4 ITIH5 PTPN22 NEFH RANBP2 ADAR TCF25 HIVEP2 DGAT2 OTOF TNR LRRC41 VWA5B1 COL5A1 OSBP LMNB2 HDLBP TLL2 ZNF460 SLC15A3 SPTB FOXF1 BRD10 FASN SMARCA1 SPAM1 PDZD4 FLNA PXDN KIF13B CTSK SRP68 AGXT2 RNF130 FMN2 XYLT2 CDK5RAP2 SOX1 NRAP DTX1 MCM2 KLB EFCAB8 UBXN11 KCNJ10 FHAD1 MEIS1 PEX7 IQSEC3 PTGFRN MSANTD1 ADCY9 CACNA1E PRSS37 SPACA3 FAM135A HIF1A SCGB2A1 OR2T3 KANK4 OR5D13 BANK1 KCNT2 FSD1 IKBKB MYT1L C1QTNF4 ADAM21 SIN3B RBMX SIDT1 BNC1 AQP1 CYP2A6 LMCD1 ICAM5 GOLGA3 GRM1 B3GALNT1 PCLO FRG1 SPTAN1 GRK2 EMILIN2 LPCAT4 MRPL57 PPM1L KLHDC7A KAT6A MUC5B FAT1 LCT SKOR1 SEC14L5 AJAP1 WWOX SERPINE3 TEX10 CFAP97D1 WDR47 TFE3 ARSL PTPRT PTPRD SERPINB11 NID2 RPS23 MXRA5 SLC8B1 PCNX1 AK2 FXR1 RPL23 SERPINI2 CEP128 NBEA P3H3 ST8SIA2 NAPRT AGAP1 MMP17 IL2RG TMC1 FAM47C KMT2C KCNJ13 RIN2 CACNA1F ARMCX4 ZNF829 OR8H2 ACVR2B HMMR PGBD1 DOK6 ASTN2 KDM5A PPP2R3C NLRC4 EVX2 UFC1 LZTS1 ZFHX3 EPHA7 IL1RAPL1 RP1 MUC16 WDR49 SEMA4D LIMCH1 TMEM132D INTS6L BRD9 CSMD3 STRIP2 CNTRL BAIAP2 CDS1 PABPC3 PRRC2B SLCO4C1 DNAH14 NNT TBX3 EPHB1 CACTIN IRS4 KIF7 PLD4 ZNF536 PCDHGA11 GOLGA4 MADCAM1 PDE3A RBM10 DNAJC6 C8A SF3B1 ACYP2 APEX1 ZNF595 ZNF585B EED PKD2L1 SF3A2 COL6A5 GSK3B ISM1 DMP1 STAT5A ZDBF2 P4HA2 TMEM14B SYNRG MCM3 CACNA2D3 MAGEB5 CSMD1 NR4A3 GSN KRTAP4-3 MTMR10 ZBTB18 RAD51AP2 CCDC180 EEF2K CAMK2A SMARCA5 TWF1 BMP10 SLF1 ZIC3 ATP10D NPAS4 GRPEL2 IP6K2 ATP2B3 DOCK5 BRK1 ANKS1A CKAP4 OR4C3 CPS1 OTOGL SEPTIN9 ERLIN2 GIGYF2 ITLN2 VSTM2B SPSB1 ERICH3 RYR3 NR2F1 SLC9D1 POLR2F TBX2 WFIKKN2 SH2D7 MYO7B ADCY5 POU3F3 MAP3K7CL SIRPA MUC6 OLFM3 RARS2 TET3 VIPR1 PCDHB6 SRGAP1 HERC1 CCDC39 TRIM21 NINL U2AF1 SPACA7 GAB4 TG PCDH17 ZNF33A PFKFB4 PRDM13 ZNF648 PRMT5 UGT3A1 HOXA5 CFAP144 AGL ABCC11 PNCK ECE2 MIDEAS MLH3 OR6K2 CASD1 LAS1L GBP2 PPFIA2 KCNJ12 EIF5B VPS35L ADAMTS7 HYDIN NOBOX CADPS CHD4 CCT8 FOXP3 PLCB4 TIAM1 FEV AHCY TRIM14 DDHD1 SAMD11 BEND4 DNAJC5G ATM OVCH1 LRRK2 ATP6V1E1 MAST3 TPGS2 NLGN4X EXPH5 FLRT2 SHTN1 PES1 YTHDC2 SPATA9 HORMAD1 MEOX2 CIAO2A GPR149 PRR33 KEL DYTN ADD2 AADACL2 CNTN6 KLHL1 PARD3B IGF2R EFCAB5 MED12 MYPN MMP14 TCAIM NRG3 IPO5 THSD7B MAPKAPK2 GLB1L2 LPAR4 GLYATL1 SGSM1 MTTP PCDHGA5 THSD7A CCL23 STAC2 TSNARE1 ARL14EPL CBX2 LNP1 LAMB4 HEPHL1 AGBL1 KAZN FRMPD2 SLC2A9 GLB1L3 ZMYM2 SIPA1L2 ATP13A1 SLC2A7 P4HA3 KCNK9 MKS1 RAVER1 ZCCHC7 MGAM ERBB4 WTIP SMC1A MEGF10 SOX5 KRT19 OR2W3 CCL7 GDF6 ACE SPINK5 CACNA1A FOXC2 FSIP2 EVX1 FLT1 BNIPL IL17C MORC4 TGFBR1 NEDD1 KRTAP4-7 PRICKLE2 ZNF878 PTCD3 KIFAP3 SLITRK1 FZD1 SLC39A12 USH2A SLC34A2 CD55 ZNF33B OR9Q2 SH3BP2 SLC25A43 SCN4A DYNAP RYR2 CACNA2D1 CX3CR1 OPN1LW PROS1 MYO10 ZNF48 CYP7B1 ARMCX5 ADCY2 LRRN3 HCN1 AK7 AP5B1 DNER LAMA1 KLRG2 SCAPER ESYT1 BRCA2 DYRK3 OR5D18 MYO18A PSTPIP1 LDB3 ZNF554 IQCN SYN1 CMTR1 HMGXB3 DPRX FGF22 GLI3 GUCY2F PRKACB G6PC1 SEPTIN7 TNFRSF6B IRAG2 NFKBIE PRKG1 BRSK2 IL12RB1 NXF3 OR2AJ1 TMEM151A PLCL2 ARID5A LRRC14B OSBPL11 ZP4 FRMPD1 SLC6A19 ZNF790 NEB LRRC3B HNRNPC PNPLA5 MAN1C1 ARPC5L ECM1 PLA2G4A DIPK1C SPG11 RLIM MICAL2 TRAF4 PPM1E HSPA4 OR7G1 RBM33 VPS37B KLHL3 MYO18B MCPH1 PLXDC1 ABCB11 OGDHL FCGBP CATSPER4 KCNU1 MUC2 KLHL38 APOB TTC5 RRBP1 CHLSN CABLES2 MCIDAS ZBTB40 EBF1 ZPBP KIF14 FANCL ACE2 ZMIZ2 HGS REPIN1 NECTIN3 MOS BSN SYNE1 EPB41L3 CUX2 ILF3 CFAP74 BLTP1 NPY2R NAGPA SEC11C HTR1A MYLK XYLT1 TANK LCP1 ARSG ERBB3 SNAI2 NRXN1 EFS ARV1 MAMLD1 SFRP1 NFASC SLC19A1 NSUN6 VGF DPPA4 VNN1 L3MBTL3 HELZ2 FOXK2 WFS1 NPBWR1 IL5RA ADGRB3 FITM2 FERD3L TBC1D8B TTN ARHGAP39 F8 EMD RBMXL1 KRTAP10-12 NSMCE3 PRSS12 ISCU SGIP1 HOXA7 GLOD4 AJM1 SYN2 ZNF669 PCDH10 YIPF7 TACC3 ZC3H14 TMPRSS15 ALPI TRIM7 PTPRS POMGNT1 OR2T4 CHMP4C VCAN BGN LMTK2 GUCY2D ADGRE1 ACTR8 GOSR2 TPTE2 UGT2B17 CPVL SLC12A2 OS9 STARD9 CD19 FBXL15 GLI1 NUDT16 CPEB2 GRM5 CEP192 SLA BEND7 OR8B8 MADD UNC80 SPHKAP CFAP46 EPHA6 PCDHA8 SYTL2 UNKL SPAG8 NPTX2 FCRL2 KDM4B ADGRB2 LRRC53 SNTG1 OR56A3 TMTC1 AFDN HTR1B IRX1 RAI2 UFL1 PTGS2 KRAS SLC6A4 NUP43 BPTF BTD HLTF CHAF1A NCOR2 NOP53 OR51M1 CRELD1 DOCK11 CYC1
Column: NIHMS1523294-supplement-6.xlsx-RA004-GENE
Caption: in protein abundance (Figures S6D and S6E) and clear differences in CNAs (Figure 6A; **Table S7**)

Genes (206): HELZ CCDC88A KRTAP4-3 EGFR FAM227B ZNF431 PPDPFL FGF10 GEMIN4 AP1B1 OSBPL1A GGACT SEC16A CAMK4 SRSF1 GIMAP8 ANK2 MON2 NIT1 ARHGEF11 TEKT4 LRCH1 DIS3 ALDH1B1 PCMTD1 ANKRD13B TFRC CRIM1 GRN MICAL3 PRDM4 CRMP1 UQCRC1 CEP152 CACNA1C H1-5 SLCO1B3 GAP43 AUTS2 HECW1 FRG1 TG MUC16 SERPINA6 OR7D4 CHMP4C SYNPO2L SHROOM2 FGA LRP1B CACNA1B IQGAP1 KRTAP2-3 PRSS1 USH2A EED AGBL5 SCN10A ZNF37A MRPS10 HEATR1 LIX1 DDB1 FBN3 ADRB3 ZNF280B OPRK1 GALNT15 STRIP2 CYP11A1 RRP7A PSMA2 ABCA7 ZNF225 ZSWIM4 KIAA1614 ZNF485 DOK3 TLR8 PDE4A CT47B1 IRX5 PIKFYVE PTPRD GTSE1 FAM177B SETD1B AHCTF1 ECE2 FAM135B DMXL2 PCDHB1 FAT2 GPR37 GAA ZFHX4 HSD17B2 MEIS3 BACH1 LOXL3 TNPO3 GRM3 CHGA ELAC2 KLB ZGLP1 TNFRSF13C PYGB WDR91 HOXA3 ASXL3 RUFY2 DCHS1 GRK3 KRTAP13-1 YME1L1 CRNKL1 RASAL3 MORN4 HSPA14 TNFAIP1 TRAPPC3 CDC27 PCDH9 NRBP2 CNTF LMF1 ERCC4 ZNF382 P2RY2 SYNE2 PABPC1 WAC OR5M10 ELMOD1 CCER1 PITX2 ATG2A CFTR TIA1 NFATC3 NBAS KIF2B PRB4 OR2T2 KCNC1 MED12 CEP295 CCR6 MUC2 HK1 CEACAM7 BRIP1 OR10J5 OR4Q3 PRR32 MUC17 SLFN13 EMC1 PLXNB2 ZER1 RNF175 WDR77 ATP10B MS4A18 MZT2A OR11L1 SPG11 GRM2 HKDC1 SRRM2 PCYT2 BMP7 CSMD2 CABS1 ALKAL2 FAT4 YIF1A MYO5A NAA11 DIPK2A TASOR IGSF9B UGT1A1 TNIP3 B3GNT2 TCAIM MUC6 GRID1 PER3 CTNNB1 SDK2 ALDH3A2 IFIH1 MYH13 GAB4 EPHA3 DCLK2 TJP2 PAK2 TBX15 GABRA4 TEP1 THSD7A PCDHA8 MRPS31
Column: NIHMS1523294-supplement-6.xlsx-RA005-GENE
Caption: in protein abundance (Figures S6D and S6E) and clear differences in CNAs (Figure 6A; **Table S7**)

Genes (493): HOXC12 NRK ODAD2 NUP210L RUSC1 GAL3ST1 ZNF518B PFKFB3 FCGR3A CARM1 GUCY2D HRAS BCL9L MCRIP1 MTAP ZC3H6 OTOG TAGAP ANKRD36 CDK17 RAVER1 PSMC2 SETD2 CCDC146 NSD1 CACNA1C PLOD3 CIRBP LAMC1 ARMCX4 NTRK1 RAI1 CCDC87 SKA1 COL14A1 NAP1L3 IDE BORA DCLRE1B XPNPEP2 SF3B1 CD79A SLC4A8 FNIP1 CSMD3 BCL11B CEBPB POC5 TMEM132B COL4A4 WIPI2 HDGF KCNH8 DIRAS1 MRPS33 MCM2 FRMPD2 NEUROG1 CDV3 LY75 CLDN18 IFNGR2 MRPL16 AGL HS3ST6 UBE2R2 OXLD1 CALCOCO1 DEK ALPK3 CDK5RAP2 XKR6 DNAH9 TEX10 SLC6A12 PC SUPT5H MYORG OVGP1 ZCCHC8 CTR9 C1orf50 TSC1 ANK3 ABCA7 TIA1 ZNF878 MXRA8 ITSN2 TRABD2A PRB4 BRWD3 OLFML2A PGBD5 CYP2D6 SLC35D2 HECTD3 SDC3 SDHA PCDHGA2 KRT4 ABTB3 ANKRD30A DSTYK ATP10A SSC5D NRG1 TMEM248 E2F7 RASAL3 FSIP2 CLHC1 GCSH BLTP2 CPEB2 C2CD4C STAB1 ALAD LRP8 CFAP157 PIGA VMP1 ITIH2 SBF1 FLG KRTAP9-1 FABP7 EML4 MAML3 ABCA2 HECTD4 ZNF593 DCHS2 STAM NRIP1 ASB10 HEY2 DGKA POP5 NELL1 CYLD PDE9A TMEM253 NWD1 TRIM45 AP4E1 ZSCAN22 BRF1 ACAP3 CACNA1B TBX3 AK2 IL31 CRB1 SYT16 POLE FBLN2 TACR3 DOP1B ARHGEF2 DMRT3 TOR1AIP1 MVB12B AKR1D1 RFXAP KIAA1210 CLK4 MMRN2 MAPK8IP3 CHTF18 SIRT3 N4BP2L2 ETNK1 DST MOB2 SLAIN2 SWI5 BPTF SPG21 MKRN1 C4BPB ADAMTS1 MED12 TMEM132C MYH9 RB1CC1 FAM185A SHROOM2 KIF7 USF3 PNMA1 INSIG2 TENM1 KNSTRN MAST2 ATP11B PCMTD1 BICD2 WDR17 ENPP6 HOXB3 ANAPC7 FBN1 XKRX RIN2 MGAT5B EVI5L CSE1L DYNC2H1 PLEC GPSM1 SHROOM4 ARHGAP30 BRSK2 SP7 TERT PKDREJ CTBP2 SCML2 CDC27 GRIK5 ABCC8 TSKS FRMPD3 ZNF846 TMEM92 CFTR ATP7A DHH FOXO3 SCUBE1 AP2A2 SLAIN1 PTPRN ENGASE PDPR RPGRIP1L NOX1 CHRNA6 ADCY4 VPS13B IL1RAP DPP6 KIF3B RIMS2 PCLO DYNC1LI2 SAFB2 AFM BMP1 GMIP CRTAC1 PHKA2 TIE1 ZNF443 CYP2C19 PDSS2 TEDC1 FASN RTP3 SPAG1 EYA2 NMUR1 REST ODAD3 ZBTB18 RGMA KIF23 DVL1 IFT27 FAM13A KCNJ15 TAF1 PDE3A SRCAP CCR5 PABPC3 STRIP1 USP4 NANOGNB KMT2C HBS1L CNST FCGR3B PHC3 SGSM3 LLGL1 FAM50B IL22RA1 TBC1D8B ZDHHC2 MED13 DCC ZNF106 USP54 HIPK3 ACADS OBSCN IGHMBP2 SUV39H1 MDGA2 SLC45A1 KCNAB1 PNPT1 OR6C2 PRKCZ ZNF717 SLCO1A2 STAB2 COL19A1 UNC80 TANGO2 ABCA5 TC2N CPNE4 MICAL2 TF LYAR ZNF281 TRDN MIGA2 FRG1 CDR2 ZEB2 MS4A6A LPAR4 GALNT18 PRRC2B MIPOL1 KCNK12 TCEA1 CNGA1 TMCC2 OBSL1 MUC5B SLC22A11 KCNH1 MST1 CCDC39 RAP1GAP OCRL CHCHD3 FYTTD1 ZNF730 HDAC8 DGKI BNC1 CENPF KMT2A NPR1 MAF CDC20B PHLDA1 IGF2BP2 CYP2R1 GTPBP3 RYR1 ZNF318 ADRA2A KRTAP5-10 ALLC SPDYA PDZRN3 CCR7 TRAPPC5 ADCK5 ASAP1 EBNA1BP2 TTN OR4N2 CPA3 SPTBN1 MUC4 RHBDL1 RASGRP1 FBXL14 NFKBIA ALMS1 LRRTM1 FGF20 APLP1 ZNF273 ANKRD42 MCM3AP TRIP10 TBC1D25 WT1 CLEC18A CAST CACNA1A CRNKL1 SOS1 PYCR2 MYO7B TENT4A TTC13 SLC32A1 CACNA1D ACVR2A HEATR6 RAB26 PAPPA2 GALNT1 TTF2 EPN2 UBR5 KCNRG OTUD7A SLC7A9 TMEM151A DCUN1D1 CYP7B1 GPR22 JAKMIP1 PTPRM MAZ COMP MICALL1 PDE4A STIM2 OS9 LRRC24 GRHL2 TP53 OR4C5 PAEP OR2F1 SLK SARDH MYO5C ANAPC16 PARN ELP1 PEAK3 PIF1 FOXP2 OR2S2 FZD1 GALNTL6 GPT HTRA2 ZNF233 IFT54 SYNE1 CWC25 RPGRIP1 ARHGEF3 FADS3 MAP1B FHOD3 MEX3D AHNAK2 SKI ITGB4 ARHGEF40 SPRY2 KRTAP5-1 FAAH GSPT2 SLC2A10 ADAM22 KIF22 APC ERC1 MYO1E GCNT2 CPXM2 HEATR5B CREBBP METTL2B DOCK2 GALNT4 ATP2B3 PTGS1 WIZ ZMIZ2 NELL2 ZNF41 SCGB2A1 DNAAF4 HOXB2 FIP1L1 TGM7 BAHD1 ZNF880 LRP1B RBBP4 GPN1 ETV6 EPPK1 SEPTIN3 HEATR1 KRTAP4-3
Column: NIHMS1523294-supplement-6.xlsx-RA006-GENE
Caption: in protein abundance (Figures S6D and S6E) and clear differences in CNAs (Figure 6A; **Table S7**)

Paper: PMC6461561 (part 1 of 5)
